Paper: PMC11213036
Gene lists read by software from the paper's tables and supplementary files (Rummagene). Names were converted to human gene symbols, whatever the organism studied; row order is not kept.

Column: media-2.xlsx-Supplementary_Table_5-Unnamed_3
Genes (36): ANO2 BTNL9 CACNA1C COL23A1 DCLK2 DLEC1 DOCK1 DPEP1 EHMT1 EXD3 FAM120B FMN2 FOXK2 GALNT9 INPP5A JAG2 LMF1 LRRC27 MBD3L3 MUC19 NOC4L PAK2 PLEKHG4B PTPRN2 RIMBP2 RPH3AL RTEL1 SERINC2 SIGIRR SNX9 TEX19 TMEM163 TTC34 TUBGCP5 YBEY ZDHHC20
